Paper: PMC5217119
Source: Rummagene, which extracts columns of genes from supplementary tables. Genes are given as human symbols even where the study used another organism, and not in the table's order.

Column: 309.nxml--Human_Orthologs
Caption: unexpectedly, Cdc27[L7123] had an increased number of follicle cells per side, 324 ± 7 (**Table 3**)  Modifier genes and their propertiesNoTSHZ3USP3BORANACC1SLX4CDC27SIX4PCBP1-3
Genes (7): SLX4, SIX4, NACC1, USP3, TSHZ3, CDC27, BORA
